Paper: PMC7837701
Gene lists read by software from the paper's tables and supplementary files (Rummagene). Names were converted to human gene symbols, whatever the organism studied; row order is not kept.

Column: elife-63907-supp2.xlsx-Sheet1-GENE
Caption: **Supplementary file 2**  Sequences of homology arms used to generate eCHIKIN probes
Genes (14): ANGPT2, CALB1, ERBB4, ETV1, IRX3, MC5R, NTS, RBPMS2, RRAD, SLC6A4, TFAP2A, TFAP2D, TPBGL, VSX2

Column: elife-63907-supp1.xlsx-Sheet1-Gene
Caption: **Supplementary file 1**  Sequences of probes used for in situ hybridization
Genes (43): ARHGAP18, BCAS1, CALB1, CHODL, CHRDL1, CHRNB2, DACT2, EGFR, ETV1, FGF8, FOXG1, FOXI2, GRIK1, GRTP1, IPCEF1, LTK, MAFA, MMEL1, MOXD1, NPY, NTRK1, NTS, OPN1LW, OPRM1, OXT, PDGFRB, PENK, PLP1, PRDM8, PRKCA, PSCA, RRAD, RUNX1, RUNX2, SLC6A4, SLIT1, STRA6, TAC1, TMEM123, TPBG, TPBGL, WIF1, ZIC1
